Paper: PMC2907230
Gene lists read by software from the paper's tables and supplementary files (Rummagene). Names were converted to human gene symbols, whatever the organism studied; row order is not kept.

Column: deq144.nxml--Gene_symbol
Caption: To define the imprinted status of candidate genes, we initially screened a panel of **IV**  Summary of allele-specific expression analysis of highly down-regulated genes in PESCsINPP5FHOXD4ACTC1COL3A1CA3FOXD1SNX5LOC703703SERPINE1IGFBP5PTPRBCEP68
Genes (17): DERA, ADAMTS19, LGR5, KYNU, TOB1, FOXA2, GSC, SPAG16, PLIN2, GCA, SH3YL1, DYNLT3, TMEM14A, MARVELD3, PTGR1, DCTD, WDFY1

Column: deq144.nxml--Gene
Genes (11): HOXD4, FOXD1, CEP68, SNX5, SERPINE1, ACTC1, IGFBP5, CA3, COL3A1, PTPRB, INPP5F
